Paper: PMC7261280
Source: Rummagene, which extracts columns of genes from supplementary tables. Genes are given as human symbols even where the study used another organism, and not in the table's order.

Column: 11_2020_Article_1351.nxml--Gene
Caption: Total RNA was extracted using TRIzol Reagent (#**1**)  Primers used for RT-PCRNLRP3ASCCaspase-1IL-1βIL-18HMGB1GSDMDGAPDH
Genes (5): GAPDH, GSDMD, HMGB1, IL18, NLRP3
